Source: Rummagene, which extracts columns of genes from supplementary tables. Genes are given as human symbols even where the study used another organism, and not in the table's order.

Genes (2478): A1CF, A4GNT, AADAC, AAMDC, ABAT, ABCA10, ABCA12, ABCA13, ABCA8, ABCA9, ABCB1, ABCB11, ABCC2, ABCC6, ABCG2, ABCG5, ABCG8, ABHD12B, ABHD5, ABR, ACADM, ACADS, ACADSB, ACAN, ACAT1, ACE, ACER2, ACKR2, ACKR4, ACOD1, ACOT12, ACOT13, ACOT4, ACOX1, ACOX2, ACOXL, ACP3, ACSF2, ACTG2, ACTL8, ACVR1C, ADAM12, ADAM22, ADAM23, ADAM29, ADAMDEC1, ADAMTS19, ADAMTS2, ADAMTS4, ADAMTS9, ADAMTSL1, ADAMTSL3, ADARB2, ADCY10, ADCYAP1, ADGB, ADGRA3, ADGRE1, ADGRE2, ADGRE3, ADGRF1, ADGRG3, ADGRG4, ADGRG6, ADGRG7, ADH1A, ADH1B, ADH1C, ADH4, ADH6, ADHFE1, ADIRF, ADM, ADPRHL1, ADRA1B, ADRA2A, ADRB1, ADTRP, AFF2, AFF3, AGFG2, AGMAT, AGMO, AGPAT4, AGT, AGTR1, AGXT, AGXT2, AHCYL2, AHNAK2, AICDA, AIFM3, AK1, AKAP19, AKAP7, AKR1B10, AKR1B15, AKR1C1, ALDH1A1, ALDH1A2, ALDH1L1, ALDH3A1, ALDH3B2, ALDOB, ALDOC, ALOX12B, ALOX15, ALPI, ALPK2, ALPL, ALPP, AMACR, AMER2, AMER3, AMPD1, AMT, ANGPTL3, ANGPTL4, ANGPTL6, ANK1, ANK3, ANKDD1B, ANKFN1, ANKH, ANKRD20A1, ANKRD22, ANKRD29, ANKRD30B, ANKRD40CL, ANKRD62, ANO3, ANO4, ANO5, ANO7, ANPEP, ANXA1, ANXA10, AP3B2, AP3S2, APBA1, APELA, APLN, APOA1, APOA4, APOB, APOBEC1, APOBEC3A, APOBEC3B, APOC3, APOH, APOL1, APOL3, APOL4, APOM, AQP10, AQP11, AQP12A, AQP5, AQP7, AQP8, AQP9, AR, ARHGAP20, ARHGAP36, ARHGAP44, ARHGDIG, ARHGEF15, ARHGEF37, ARL14, ARRDC4, ART1, ART3, ART4, ASAP3, ASB11, ASB13, ASB4, ASB5, ASCL1, ASIC2, ASIC5, ASPA, ASPG, ASXL3, ATCAY, ATG9B, ATP12A, ATP13A4, ATP23, ATP2C2, ATP6V0D2, ATRNL1, AUH, AVPI1, AVPR1B, AXDND1, AZGP1, B3GALT1, B3GNT7, B3GNT8, B4GALNT2, BACH2, BAIAP3, BAMBI, BARX1, BATF, BATF3, BCAT2, BCHE, BCL2A1, BCL2L10, BCO2, BDH1, BDH2, BEST2, BEST4, BEX1, BEX2, BGLAP, BGN, BHLHA15, BHLHE22, BHMT, BIRC7, BKGD, BLACAT1, BMAL2, BMF, BMP3, BMP5, BMPR1B, BNIP5, BORCS8-MEF2B, BPHL, BPIFB1, BRINP1, BRINP2, BRINP3, BSG, BTBD3, BTNL2, BTNL8, C10orf143, C11orf52, C12orf42, C12orf56, C14orf180, C15orf40, C16orf89, C17orf113, C17orf78, C19orf38, C1QTNF1, C1QTNF7, C1orf115, C1orf167, C1orf210, C2, C2CD4A, C2CD4B, C2orf72, C3, C3orf85, C4A, C4B, C4BPA, C4BPB, C4orf50, C6, C6orf58, C7, C8orf33, C8orf48, C9orf152, C9orf40, C9orf50, CA1, CA12, CA2, CA3, CA4, CA7, CA9, CABCOCO1, CABP1, CACNA1A, CACNA1E, CACNA2D2, CACNG5, CADM3, CALHM3, CALHM6, CALN1, CAMK1D, CAMK2B, CAMK2N1, CAP2, CAPN11, CAPN13, CAPN9, CARD14, CARD6, CASKIN1, CASP1, CASP5, CASQ1, CASQ2, CASR, CBLN2, CBS, CCDC110, CCDC122, CCDC13, CCDC152, CCDC158, CCDC169, CCDC171, CCDC175, CCDC183, CCDC196, CCDC3, CCDC85A, CCDC89, CCKBR, CCL11, CCL13, CCL17, CCL18, CCL19, CCL2, CCL20, CCL21, CCL22, CCL23, CCL24, CCL25, CCL26, CCL28, CCL4, CCL8, CCN1, CCN3, CCN4, CCN6, CCNJL, CCNO, CCR3, CCR7, CCR8, CD160, CD164L2, CD177, CD1B, CD207, CD22, CD274, CD300E, CD38, CD40, CD55, CD70, CD72, CD79B, CD80, CD8B, CD8B2, CD9, CDC42EP2, CDH22, CDH3, CDH7, CDHR1, CDHR3, CDHR5, CDK20, CDK3, CDKL1, CDKL2, CDKN2B, CDX2, CEACAM3, CEACAM4, CEACAM5, CEACAM6, CEACAM7, CEBPE, CELA3A, CELA3B, CELF3, CELF5, CEMIP, CEMP1, CENPS-CORT, CES2, CES3, CETP, CFAP221, CFAP251, CFAP46, CFAP52, CFAP65, CFB, CFC1, CFDP1, CFI, CFP, CFTR, CGNL1, CHAC1, CHAD, CHAT, CHCHD10, CHDH, CHGA, CHGB, CHI3L1, CHI3L2, CHIT1, CHODL, CHP1, CHP2, CHRDL1, CHRDL2, CHRM2, CHRM3, CHRM4, CHRNA1, CHRNA3, CHST13, CHST2, CHST3, CHST5, CHST9, CHURC1-FNTB, CIBAR2, CIITA, CIMAP1B, CIMIP2C, CIPC, CIROZ, CITED1, CKB, CLC, CLCA1, CLCA2, CLCA4, CLCN1, CLCN2, CLCNKA, CLCNKB, CLDN1, CLDN14, CLDN15, CLDN16, CLDN18, CLDN2, CLDN23, CLDN8, CLEC12B, CLEC18B, CLEC19A, CLEC4D, CLEC4E, CLEC4F, CLEC5A, CLEC6A, CLGN, CLIC6, CLSTN2, CLYBL, CMBL, CMIP, CMTM2, CMTM4, CNBD2, CNGA1, CNGA3, CNGB1, CNKSR3, CNN1, CNNM2, CNR1, CNTFR, CNTN1, CNTN3, CNTN4, COL11A1, COL12A1, COL15A1, COL19A1, COL1A1, COL1A2, COL22A1, COL23A1, COL25A1, COL2A1, COL4A1, COL4A3, COL5A3, COL6A3, COL6A5, COL7A1, COL8A1, COL9A1, COLEC10, COLEC11, COX4I2, COX6B2, COXFA4L3, CPA5, CPA6, CPB1, CPLX2, CPM, CPNE8, CPO, CPS1, CPT1A, CPT1C, CPT2, CPXM1, CPXM2, CPZ, CR1, CR2, CRABP1, CRB1, CRB2, CREB3L3, CREB5, CREG2, CRIP1, CRISP3, CRISPLD1, CROT, CRTAC1, CRYAA, CRYBA2, CRYL1, CRYM, CSF2, CSF3, CSF3R, CSGALNACT1, CSMD1, CSMD2, CSMD3, CSNK1A1L, CSPG5, CSRNP3, CST1, CT83, CTAG2, CTHRC1, CTLA4, CTNNA3, CTSA, CTSE, CTSK, CTSV, CUBN, CUX2, CWH43, CX3CL1, CXCL1, CXCL10, CXCL11, CXCL13, CXCL17, CXCL2, CXCL3, CXCL5, CXCL6, CXCL8, CXCL9, CXCR1, CXCR2, CXCR5, CYBRD1, CYFIP2, CYP1A1, CYP21A2, CYP24A1, CYP27A1, CYP2B6, CYP2C18, CYP2C19, CYP2C9, CYP2D6, CYP2J2, CYP2S1, CYP2U1, CYP2W1, CYP3A4, CYP3A7, CYP3A7-CYP3A51P, CYP4A11, CYP4F11, CYP4F12, CYP4F2, CYP4F8, CYP4X1, CYP7B1, CYS1, DAB1, DACT2, DAGLA, DAO, DAPP1, DCC, DCDC2, DCHS2, DCLK3, DCSTAMP, DDAH2, DDC, DDO, DEFA1, DEFA3, DEFA5, DEFA6, DEFB1, DEFB103B, DEFB4A, DEPDC7, DERL3, DES, DEUP1, DGKB, DHDH, DHH, DHRS11, DHRS7C, DIO3, DIRAS2, DIRAS3, DISP2, DKK2, DKK4, DLGAP2, DMBT1, DMC1, DMGDH, DMRT2, DMRTA1, DNAH11, DNAH2, DNAH3, DNAH5, DNAH7, DNAH8, DNAI4, DNAJB13, DNASE1, DNASE2B, DNM1, DOC2A, DOC2B, DOCK7, DOK5, DPEP1, DPP10, DPP6, DPPA4, DPT, DPY19L2, DRD1, DRD5, DRGX, DSCAML1, DSG3, DTHD1, DUOX2, DUOXA1, DUOXA2, DUSP16, DUSP2, DUSP21, DUSP26, DUSP4, DYSF, EBF1, EBF3, ECEL1, ECHS1, EDA, EDIL3, EDN1, EDN2, EDN3, EFCAB5, EFNA1, EFNA5, EFR3B, EGFL6, EGR3, EHHADH, ELAVL2, ELFN1, ELOVL2, EMX1, ENAM, ENDOD1, ENKUR, ENPEP, ENPP3, ENPP7, ENTPD1, ENTPD5, ENTPD8, ENTREP2, EPB41L1, EPB41L3, EPB41L4B, EPB41L5, EPCIP, EPDR1, EPGN, EPHA3, EPHB1, EPHX2, EPHX4, EPN3, EPOP, EPSTI1, EQTN, ERBB2, ERBB4, EREG, ERICH3, ERICH5, ERLN, ESPN, ESRRG, ESYT3, ETFDH, ETHE1, ETNK1, ETV4, ETV7, EVA1A, EVX1, EVX2, EXPH5, EYA2, EYS, F10, F2RL1, F2RL2, F7, FABP1, FABP3, FABP4, FABP6, FADS2, FADS6, FAIM2, FAM107B, FAM110C, FAM135B, FAM151A, FAM153A, FAM162A, FAM163B, FAM167A, FAM167B, FAM169A, FAM181B, FAM184B, FAM25A, FAM25G, FAM3B, FAM3D, FAM47E, FAM47E-STBD1, FANK1, FAP, FAT3, FAXC, FBP2, FBXO16, FBXW10B, FCAR, FCER1A, FCER2, FCGR1A, FCGR3A, FCGR3B, FCGRT, FCN1, FCN3, FCRL1, FCRL3, FCRL4, FCRL5, FCRLA, FDCSP, FETUB, FEV, FFAR2, FFAR3, FFAR4, FGA, FGB, FGF10, FGF13, FGF14, FGF19, FGF5, FGF7, FGF9, FGFR2, FGFR3, FGL1, FGR, FHIT, FIBIN, FJX1, FKBP11, FLNC, FLRT1, FLVCR1, FMN2, FMO1, FMO3, FMO4, FMO5, FN1, FOLH1, FOLR1, FOS, FOSB, FOSL1, FOXD1, FOXD2, FOXH1, FOXN1, FOXP2, FOXP3, FOXQ1, FPGT-TNNI3K, FPR1, FPR2, FRAS1, FREM2, FREM3, FRMD1, FRMPD2, FRMPD3, FRMPD4, FRRS1L, FRZB, FSIP1, FUT7, FXYD3, FYB2, FZD10, FZD5, FZD7, FZD9, G0S2, G6PC1, GABBR2, GABRA2, GABRA4, GABRB2, GABRB3, GABRG1, GABRP, GABRR1, GAD1, GAL, GAL3ST1, GAL3ST2, GAL3ST4, GALNT12, GALNTL6, GALR1, GAREM2, GAS1, GATA4, GATA5, GATD3, GBP1, GBP4, GBP5, GBP6, GBP7, GCG, GCKR, GCNT1, GCNT2, GCOM1, GDAP1L1, GDF10, GDF6, GDPD1, GDPD2, GDPD3, GFRA1, GGH, GGT6, GHR, GHRH, GIMD1, GIP, GIPC2, GJA4, GJA5, GJB1, GJB3, GJB4, GJB5, GJC1, GKN2, GLB1L2, GLDN, GLOD5, GLP2R, GLRA2, GLRA3, GLT1D1, GLYATL1, GLYATL3, GLYCTK, GNA11, GNA15, GNAT3, GNG4, GOLT1A, GP2, GPC3, GPC5, GPR119, GPR12, GPR143, GPR15, GPR158, GPR15LG, GPR160, GPR161, GPR171, GPR176, GPR27, GPR37L1, GPR39, GPR4, GPR78, GPR84, GPRC5C, GPRIN1, GPRIN2, GPX8, GRAMD1C, GRAMD2B, GRB7, GREB1, GREM1, GREM2, GREP1, GRHL1, GRHL2, GRHL3, GRIA3, GRIA4, GRID2, GRIK2, GRIN2A, GRIN2B, GRIN2D, GRIP1, GRM6, GRM7, GRM8, GSDMC, GSG1, GSG1L, GSTA1, GSTA2, GSTM1, GSTM3, GSTM5, GUCA2A, GUCA2B, GULP1, GXYLT2, GZMB, GZMH, HABP2, HADH, HAPLN1, HAPLN3, HAS1, HAS3, HAVCR1, HBD, HBEGF, HCAR2, HCAR3, HCN4, HEPACAM2, HES5, HGF, HHAT, HHIP, HHLA2, HIF3A, HIGD1A, HK3, HKDC1, HLF, HMCN2, HMGA2, HMGCS2, HMSD, HMX3, HNF1B, HOXA10, HOXA13, HOXA3, HOXA4, HOXA5, HOXA6, HOXA7, HOXA9, HOXB13, HOXB3, HOXB5, HOXB6, HOXB7, HOXC11, HOXD1, HOXD10, HOXD11, HOXD12, HOXD13, HOXD9, HPDL, HPGD, HPGDS, HPN, HPX, HRC, HRCT1, HRH2, HRH4, HRK, HS3ST2, HS3ST3A1, HS3ST5, HS3ST6, HS6ST2, HSD11B1, HSD11B2, HSD17B11, HSD17B2, HSD17B3, HSD3B1, HSD3B2, HSPA1A, HSPB1, HSPB3, HTR1B, HTR1D, HTR3C, HTR4, HTR7, HUNK, HYAL1, HYAL4, HYDIN, ICAM1, ICOS, IDO1, IDO2, IFI44L, IFIT3, IFITM1, IFITM2, IFITM3, IFNE, IFNG, IGDCC4, IGF2BP1, IGF2BP2, IGF2BP3, IGFALS, IGFBP2, IGFBP3, IGFBP5, IGFBPL1, IGLL5, IGSF11, IGSF21, IGSF22, IGSF23, IGSF5, IGSF9, IHH, IHO1, IL11, IL13, IL13RA2, IL17A, IL17C, IL17D, IL17F, IL17REL, IL19, IL1A, IL1B, IL1R2, IL1RN, IL20RA, IL21, IL21R, IL22, IL23A, IL24, IL26, IL27, IL2RA, IL31RA, IL33, IL36RN, IL37, IL6, ILDR1, ILDR2, IMPA2, INA, INHBA, INHBB, INPP5J, INSC, INSL4, INSL5, INSM1, INSYN1, IQCM, IRAK3, IRF1, IRF4, IRX2, IRX3, IRX5, ISG20, ISL1, ISX, ITGA11, ITGAX, ITGBL1, ITLN2, ITM2C, ITPKA, IYD, IZUMO2, JAK3, JAKMIP1, JCHAIN, JPH2, KANK4, KBTBD12, KCNB2, KCND2, KCND3, KCNE2, KCNF1, KCNG1, KCNG3, KCNH6, KCNIP3, KCNIP4, KCNJ12, KCNJ13, KCNJ15, KCNJ3, KCNJ5, KCNJ6, KCNJ8, KCNK10, KCNK15, KCNK2, KCNK5, KCNK9, KCNMB2, KCNN2, KCNN3, KCNQ5, KCNV1, KEL, KHDRBS2, KHK, KIAA0408, KIAA1549L, KIF12, KIF1A, KIF5C, KIF6, KIR2DL4, KIRREL3, KL, KLF2, KLF8, KLHDC7B, KLHDC9, KLHL14, KLHL34, KLK1, KLK10, KLK11, KLK12, KLK15, KLK3, KLK4, KLK6, KLK7, KLK8, KLKB1, KLRC2, KLRC3, KLRD1, KLRG2, KNG1, KPNA7, KRABD1, KRT16, KRT17, KRT2, KRT20, KRT23, KRT24, KRT40, KRT6A, KRT6B, KRT7, KRT77, KRT80, KRTAP13-2, KSR2, KYNU, L1TD1, LAIR2, LAMA1, LAMB4, LAMC3, LAMP3, LANCL3, LAX1, LBP, LCN10, LCN12, LCN15, LCN2, LCN6, LCN8, LCNL1, LDHD, LEAP2, LEFTY2, LGALS12, LGALS2, LGALS4, LGALS9B, LGALS9C, LGI1, LGI2, LGI3, LGI4, LGR5, LGR6, LGSN, LHFPL3, LHFPL4, LIAT1, LILRA1, LILRA2, LILRA5, LILRA6, LILRB2, LILRB3, LIN7A, LIPC, LIPF, LIPG, LIPN, LIX1, LMTK1, LMX1A, LOC102724197, LOC102724200, LOC128125816, LONRF2, LOXHD1, LOXL2, LPA, LPCAT1, LPCAT3, LPL, LRAT, LRFN2, LRFN5, LRG1, LRIT2, LRP12, LRP1B, LRP8, LRRC19, LRRC31, LRRC3B, LRRC53, LRRC7, LRRC9, LRRIQ1, LRRIQ4, LRRN2, LSAMP, LTK, LUZP2, LY6D, LYPD1, LYPD5, LYPD6B, LYPD8, LYRM7, LZTS1, MAB21L3, MAB21L4, MACROD1, MACROD2, MADCAM1, MAEL, MAFA, MAG, MAGI1, MAMDC2, MAOA, MAOB, MAP3K15, MAP7D2, MAPK4, MARCHF4, MARVELD3, MAST2, MAT1A, MB, MCEMP1, MCIDAS, MCOLN2, MCOLN3, MCRIP2, MDFI, MDGA1, MDK, ME3, MEDAG, MEFV, MEGF10, MEI4, MEOX1, MEOX2, MEP1A, MEP1B, MESP1, MESP2, METRN, METTL27, MFAP5, MFSD6L, MGAM, MGAT4C, MGP, MGST1, MIER3, MLC1, MLN, MLXIPL, MME, MMEL1, MMP1, MMP10, MMP12, MMP13, MMP19, MMP24, MMP28, MMP3, MMP7, MMP8, MMP9, MMRN1, MNDA, MNX1, MOBP, MOCS1, MOGAT2, MOGAT3, MPP2, MPP7, MPPED2, MPST, MPV17L, MRAS, MRO, MROH2A, MROH7, MS4A1, MS4A10, MS4A12, MS4A18, MS4A8, MSI1, MSLN, MST1, MSX2, MT-CO3, MT1A, MT1E, MT1F, MT1G, MT1H, MT1M, MT1X, MT3, MTARC2, MTM1, MTMR11, MTMR8, MTUS2, MUC1, MUC12, MUC16, MUC17, MUC20, MUC4, MUC5AC, MUC5B, MUC6, MUCL1, MUCL3, MUSTN1, MXI1, MYADML2, MYBPC1, MYBPH, MYCN, MYEOV, MYH11, MYH13, MYH15, MYL4, MYO1A, MYO3A, MYOC, MYOM2, MYOM3, MYOT, MYOZ3, MYRFL, MYT1, MYZAP, MZB1, NAAA, NAALADL1, NAALADL2, NALF2, NAMPT, NAP1L2, NAT2, NAT8, NBEA, NBPF1, NCAM2, NCKAP5, NDN, NDNF, NDRG1, NDRG2, NDST3, NDST4, NEDD4L, NEFL, NEFM, NELL2, NEO1, NETO1, NETO2, NEU1, NEU4, NEURL1B, NEURL2, NEURL3, NEUROD1, NEXMIF, NFE2, NHERF1, NHERF4, NHSL1, NHSL2, NIBAN3, NKAIN3, NKX1-2, NKX2-2, NKX6-2, NLGN1, NLN, NLRP11, NLRP12, NLRP4, NLRP7, NMNAT3, NMUR2, NNMT, NOL4, NOS1, NOS2, NOTCH2NLR, NOTUM, NOVA1, NOVA2, NOX1, NOX4, NPC1L1, NPFFR1, NPFFR2, NPIPB13, NPIPB8, NPM2, NPSR1, NPTX2, NPY, NPY1R, NPY2R, NPY4R, NPY4R2, NPY5R, NR1H3, NR1H4, NR1I2, NR2E3, NR4A3, NR5A2, NR6A1, NRAP, NRARP, NRG1, NRG4, NRK, NSUN7, NT5DC4, NTNG1, NTRK2, NTRK3, NTS, NUPR1, NUPR2, NWD1, NWD2, NXF3, NXPE1, NXPE2, NXPE4, NXPH3, OAF, OAS2, OASL, OAT, ODAM, OGDHL, OGN, OLFM3, OLFM4, OLFML2B, OLIG2, ONECUT2, ONECUT3, OPCML, OPN3, OPRD1, OR10G4, OR10S1, OR13G1, OR14A2, OR1C1, OR2I1, OR2T10, OR2T2, OR4D5, OR51E2, OR56A1, OR56B1, OR6T1, OR8D1, OR8D4, ORM1, OSBPL1A, OSM, OSR1, OSR2, OTC, OTOP2, OTOP3, OTUD7A, OVCH1, P2RX4, P2RX6, P2RY1, P2RY4, PACRG, PADI1, PADI2, PADI4, PAPPA2, PAQR5, PAX5, PAX6, PAX9, PBLD, PCDH10, PCDH11X, PCDH11Y, PCDH15, PCDH17, PCDH19, PCDH20, PCDH8, PCDH9, PCDHA10, PCDHAC1, PCDHB2, PCK1, PCK2, PCLO, PCOLCE, PCP4, PCP4L1, PCSK1, PCSK1N, PCSK2, PCSK4, PCSK9, PDCD1, PDCD4, PDE10A, PDE3A, PDE4B, PDE6A, PDK2, PDK4, PDPN, PDX1, PDXP, PDZK1, PDZK1IP1, PDZRN4, PEBP1, PECR, PEX11A, PEX5L, PF4, PF4V1, PFN2, PGA4, PGAP3, PGBD5, PGC, PGLYRP4, PHEX, PHGR1, PHLDA1, PHLPP2, PHYH, PHYHIP, PHYHIPL, PI16, PI3, PIGR, PIGZ, PIM2, PIRT, PITPNC1, PITX2, PIWIL1, PIWIL2, PKD2L1, PKDCC, PKHD1, PKIB, PKLR, PKP1, PLA1A, PLA2G10, PLA2G12A, PLA2G12B, PLA2G2A, PLA2G2D, PLA2G3, PLA2G4D, PLAAT4, PLAC9, PLAU, PLB1, PLCD1, PLCD3, PLCE1, PLCH2, PLCL1, PLCXD2, PLCXD3, PLD5, PLEKHG2, PLEKHG6, PLEKHN1, PLEKHS1, PLIN1, PLIN2, PLLP, PLOD2, PLP1, PLPPR1, PLXNA3, PNLIPRP1, PNPLA3, PODN, PON1, PON3, POPDC3, POTEC, POTEI, POTEM, POU2AF2, POU2F3, POU5F1B, PPARG, PPARGC1A, PPARGC1B, PPFIA3, PPIL6, PPP1R14D, PPP1R1A, PPP1R36, PPP2R2C, PPP2R3A, PPP4R4, PPY, PRAC1, PRAC2, PRAP1, PRDM16, PRDM6, PRDX6, PRELP, PRICKLE4, PRKAA2, PRKG2, PRKN, PRLR, PRND, PROC, PRODH, PROK2, PROM1, PROM2, PRR15, PRR16, PRRG3, PRRT1B, PRRX1, PRSS1, PRSS2, PRSS22, PRSS27, PRSS33, PRSS36, PRXL2A, PSAT1, PSMB9, PTCHD4, PTGDR, PTGDS, PTGES3L-AARSD1, PTGIR, PTGIS, PTGR1, PTGS2, PTN, PTP4A3, PTPN13, PTPN21, PTPN5, PTPRF, PTPRN, PTPRO, PTPRR, PTPRT, PWWP3B, PXMP2, PYY, QPRT, QRFP, QTRT1, RAB17, RAB30, RAB3B, RAB3C, RAB40B, RAB6B, RAET1E, RAET1L, RALYL, RAMP3, RAPGEFL1, RARRES2, RASL10B, RASSF10, RAVER2, RBBP8NL, RBFOX1, RBKS, RBM20, RBM24, RBP2, RBP3, RBP4, RDH5, REEP1, REEP6, REG1A, REG1B, REG3A, REG3G, REG4, REN, REP15, RET, RETNLB, RETREG1, RETSAT, RFK, RFLNA, RFX6, RFX8, RGL3, RGMA, RGMB, RGS13, RGS16, RGS5, RGS7, RGS7BP, RHBDL1, RHBDL2, RHBG, RHOU, RIMBP2, RIMKLA, RIMS2, RIMS4, RIPOR2, RMDN2, RND1, RNF128, RNF152, RNF182, RNF183, ROBO2, ROPN1, ROPN1L, ROS1, RP1, RPL10L, RPS6KA6, RRAS2, RSPO2, RSPO3, RTEL1, RTN4RL1, RUNDC3A, RUNDC3B, RXFP4, RYR3, S100A12, S100A2, S100A3, S100A7, S100A8, S100A9, S100P, SAA1, SAA2, SAA2-SAA4, SAA4, SACK1A, SACK1B, SAG, SAMD13, SAMD9L, SATB2, SBSN, SCAPER, SCEL, SCG2, SCG3, SCGB2A1, SCGN, SCIN, SCN2A, SCN2B, SCN4A, SCN5A, SCN9A, SCNN1B, SCNN1G, SCTR, SCUBE2, SDK2, SDR16C5, SDR42E1, SEC14L5, SELE, SELENBP1, SELL, SELP, SEMA3D, SEMA3E, SEMA3G, SEMA4G, SEMA5A, SEMG1, SEMG2, SERF1A, SERPINA10, SERPINA3, SERPINA4, SERPINA6, SERPINA7, SERPINA9, SERPINB2, SERPINB3, SERPINB4, SERPINB5, SERPINB7, SERPINE1, SERPINF2, SERPING1, SETD9, SEZ6L, SFRP1, SFRP2, SFRP5, SFTPA2, SFTPD, SFXN1, SGCA, SGIP1, SGK2, SGSM1, SH2D6, SH2D7, SH3BGRL2, SH3GL2, SHANK1, SHC3, SHD, SHISA9, SHOX, SHROOM2, SI, SIAE, SIK1, SIM2, SIRPB1, SIX1, SLC10A2, SLC10A5, SLC11A1, SLC13A1, SLC13A2, SLC13A5, SLC14A2, SLC15A1, SLC16A1, SLC16A12, SLC16A5, SLC16A9, SLC17A4, SLC17A8, SLC17A9, SLC19A3, SLC1A1, SLC1A3, SLC1A7, SLC20A1, SLC22A23, SLC22A3, SLC22A4, SLC22A5, SLC22A8, SLC23A1, SLC23A3, SLC25A20, SLC25A33, SLC25A34, SLC26A2, SLC26A3, SLC26A7, SLC26A9, SLC27A2, SLC27A4, SLC27A6, SLC28A1, SLC28A2, SLC28A3, SLC2A10, SLC2A12, SLC2A2, SLC2A3, SLC30A10, SLC30A2, SLC30A8, SLC34A2, SLC34A3, SLC35D3, SLC35G1, SLC36A1, SLC37A2, SLC38A11, SLC38A4, SLC38A5, SLC39A2, SLC39A5, SLC3A1, SLC45A2, SLC47A2, SLC4A10, SLC4A11, SLC4A4, SLC4A9, SLC51A, SLC51B, SLC52A1, SLC5A10, SLC5A11, SLC5A12, SLC5A4, SLC5A7, SLC5A8, SLC5A9, SLC60A1, SLC6A14, SLC6A15, SLC6A19, SLC6A2, SLC6A20, SLC6A4, SLC6A7, SLC7A11, SLC7A14, SLC7A2, SLC7A5, SLC7A9, SLC9A2, SLC9A3, SLC9A4, SLCO1A2, SLCO1B1, SLCO1B3, SLCO4C1, SLITRK3, SLITRK4, SLITRK5, SLITRK6, SLPI, SMIM2, SMIM32, SMLR1, SMOC1, SMOX, SMPDL3A, SMTNL1, SMTNL2, SNAI1, SNAP91, SOAT2, SOCS1, SOCS3, SOD3, SORBS1, SORBS2, SORBS3, SORCS2, SORCS3, SOSTDC1, SOWAHA, SOWAHB, SOX11, SOX14, SOX17, SOX18, SOX8, SP5, SP8, SPAG4, SPARC, SPATA12, SPATA22, SPATA25, SPATA31E1, SPATA46, SPEG, SPHK1, SPHK2, SPIB, SPIC, SPINK2, SPINK4, SPINK5, SPMIP4, SPMIP5, SPMIP6, SPNS2, SPOCK1, SPOCK3, SPON1, SPP1, SPRR1B, SRGAP1, SRI, SST, SSTR1, SSTR2, SSUH2, ST18, ST3GAL4, ST6GAL2, ST6GALNAC6, ST8SIA2, ST8SIA5, STAB2, STAP2, STARD10, STAT1, STBD1, STC1, STC2, STEAP4, STMND1, STOM, STOX2, STPG2, STPG4, STRA6, STRADB, STRIP2, STUM, STX1B, STXBP5L, STYXL2, SUCLG2, SUGCT, SULT1A1, SULT1A2, SULT1B1, SULT1C2, SULT1E1, SULT2A1, SULT2B1, SULT4A1, SUSD2, SV2C, SVOP, SVOPL, SYBU, SYCE1L, SYN3, SYNDIG1L, SYNE2, SYT1, SYT10, SYT12, SYT13, SYT16, SYT4, SYT5, SYTL2, TACSTD2, TAP2, TAT, TBC1D3E, TBC1D3G, TBC1D3K, TBL1Y, TBX15, TBX18, TBX4, TCEA3, TCF23, TCIM, TCL1A, TCN1, TDO2, TDP2, TDRD12, TDRP, TEF, TEKT5, TENM2, TENM4, TESC, TESK2, TEX11, TEX14, TF, TFAP2A, TFAP2C, TFCP2L1, TFEC, TFF1, TFF2, TFPI2, TG, TGFA, TGFBR3L, TGM2, TGM3, THBD, THBS2, THBS4, THRB, THSD4, THSD7B, THY1, TIGIT, TIMP1, TINCR, TIPE3, TLCD4, TLE2, TLL1, TLL2, TM4SF1, TM4SF19, TM4SF20, TM4SF4, TMCC3, TMED6, TMEFF2, TMEM116, TMEM135, TMEM139, TMEM141, TMEM158, TMEM171, TMEM178B, TMEM179, TMEM192, TMEM198, TMEM200A, TMEM200C, TMEM213, TMEM225, TMEM229A, TMEM231, TMEM236, TMEM238L, TMEM252, TMEM253, TMEM255B, TMEM35A, TMEM37, TMEM38A, TMEM38B, TMEM45A, TMEM63C, TMEM72, TMEM82, TMEM98, TMIGD1, TMPRSS3, TMPRSS6, TMPRSS9, TMT1A, TMT1B, TNC, TNFAIP6, TNFRSF10C, TNFRSF12A, TNFRSF13C, TNFRSF4, TNFRSF6B, TNFRSF8, TNFRSF9, TNFSF11, TNFSF9, TNIP3, TNMD, TNNC1, TNNC2, TNNT2, TNR, TNS4, TP53INP2, TPH1, TPO, TPRN, TRABD2A, TRAF3IP2, TREH, TREM1, TREM2, TREML2, TREML4, TRHDE, TRIB2, TRIM29, TRIM40, TRIM7, TRIM72, TRIM9, TRMT9B, TRNP1, TRPC4, TRPC7, TRPM3, TRPM4, TRPM5, TRPM6, TRPV3, TSHZ2, TSPAN6, TSPAN7, TST, TTC24, TTC38, TTC6, TTLL12, TTLL13, TTLL2, TTPA, TTR, TUBAL3, TUBB3, TUBB8, TUBB8B, TUSC3, TWIST1, TYMP, UBD, UBE2L6, UCN2, UCN3, UGDH, UGT1A1, UGT1A10, UGT1A3, UGT1A4, UGT1A5, UGT1A6, UGT1A7, UGT1A8, UGT1A9, UGT2A3, UGT2B10, UGT2B15, UGT2B17, UGT2B7, UGT3A1, ULBP2, UNC13A, UNC13C, UNC13D, UNC5CL, UNC5D, UNC80, UNC93A, URAD, USH1G, USH2A, USP17L11, USP17L15, USP17L24, USP2, VANGL2, VAV3, VEGFC, VEPH1, VIL1, VIP, VIPR1, VLDLR, VNN1, VPREB3, VSIG1, VSIG10, VSIG2, VSNL1, VSTM2A, VSTM2L, VTCN1, VWA5B1, VWA5B2, VWC2, VWF, WARS1, WASF3, WDR49, WDR64, WDR72, WFDC2, WNK2, WNK4, WNT11, WNT2, WNT5A, WNT7B, WNT9B, WSCD1, XCL1, XCL2, XCR1, XG, XIRP1, XK, XKR7, XKR9, XPNPEP2, YBX2, ZBED2, ZBP1, ZBTB10, ZBTB16, ZBTB7B, ZDHHC11, ZDHHC11B, ZDHHC23, ZG16, ZIC1, ZIC4, ZIC5, ZNF19, ZNF208, ZNF229, ZNF256, ZNF257, ZNF285, ZNF334, ZNF385B, ZNF385C, ZNF385D, ZNF404, ZNF415, ZNF423, ZNF471, ZNF488, ZNF492, ZNF511-PRAP1, ZNF556, ZNF577, ZNF578, ZNF608, ZNF613, ZNF626, ZNF662, ZNF681, ZNF69, ZNF704, ZNF726, ZNF727, ZNF730, ZNF774, ZNF775, ZNF793, ZNF813, ZNF816-ZNF321P, ZNF844, ZNF90, ZNF91, ZP2
Column: jciinsight-9-168988-s060.xlsx-DEG_analysis-Gene

Genes (449): ABAT, ABCA10, ABCD1, ABCG8, ACBD3, ACSM5, ADAMTSL3, ADCY1, ADGRL1, ADIPOR2, ADORA3, ADRB1, ADRM1, AGAP4, AGBL5, AGER, AGTPBP1, AKAP19, AKR1B15, ALG14, ALKBH5, ALKBH6, AMPH, ANKS3, ANTXR2, ANXA6, APOBR, ARHGAP28, ARHGEF18, ARMH3, ATF3, ATP11B, ATP5MF-PTCD1, AUH, BACE2, BAZ2B, BBS5, BLACAT1, BLOC1S1, BMP3, BORCS6, BRCA1, BRSK1, BTN3A2, C22orf39, C3orf70, C5orf15, C5orf22, CALB2, CALHM2, CAMTA1, CASP9, CCDC13, CCDC142, CCL4, CCNB3, CCNL1, CD160, CD320, CD6, CD69, CDC25B, CDK10, CDK16, CENPM, CENPV, CENPW, CENPX, CEP85L, CETN3, CFAP43, CFC1, CFH, CGREF1, CHMP6, CHRM5, CHUK, CIB2, CIMAP1B, CINP, CLASP1, CLINT1, CLK2, CMTM8, CNEP1R1, COL24A1, COLEC12, CPEB1, CPXM2, CRACDL, CRACR2B, CREB3L3, CSNK1D, CTSA, CTTNBP2, CXCL10, CXCL6, CXCR1, CYP2U1, CYP3A5, CYP4F12, CYTH2, DACT3, DCAF1, DCAF4, DCAKD, DDHD2, DDX3Y, DERPC, DGKA, DHRSX, DIP2C, DIS3L2, DMAC1, DNAJC21, DNAJC3, DNHD1, DNMT3A, DPH5, DPH6, DPP10, DPP6, DRC4, DUSP10, ELAVL1, ENTREP2, ESYT1, ETF1, ETFBKMT, F2RL2, FAM153A, FAM186A, FAM32A, FAM47E-STBD1, FAS, FBN1, FBXO25, FMO1, FOLR2, FOXK1, FOXO1, FRA10AC1, FRMD6, FSIP2, GALNT16, GANC, GAS2L3, GCH1, GCN1, GHR, GIT1, GNAI2, GOLGA8A, GPAT4, GPR35, GPRASP1, GRID2, GRK4, GUCY1A1, H1-4, H2AC4, H2BC13, HDAC1, HDAC4, HECW2, HEMK1, HENMT1, HERC2, HERC5, HGH1, HLA-DPB1, HLA-G, HMGN3, HOXA3, HOXB2, HSPB7, HYI, ICOSLG, IFI27, IFT122, IFT81, IL10RB, IL18R1, IL19, ILDR2, IRF3, ISCU, ITPKA, ITSN2, IYD, JMJD8, KANTR, KCNC3, KCNG3, KCNH8, KCNQ5, KDR, KICS2, KIF2C, KIFAP3, KLHL17, KLHL42, KMT5B, KNG1, LAPTM4B, LAPTM5, LATS2, LCN2, LCP1, LHPP, LINS1, LIPT1, LMAN2L, LMNA, LRIG1, LRP4, LRRC28, LRRC66, LRRTM2, LSM14B, LTBP4, LUZP2, MALSU1, MAML1, MAP1B, MAP1S, MAP3K1, MARK1, MATCAP1, MDFIC, MDH2, MDN1, MEOX2, METRNL, MISP3, MMP14, MMP19, MORC3, MS4A14, MTDH, MYBL2, MYLK3, MYO5B, MYO7A, MYOZ3, MYRFL, NAGLU, NCAM2, NCBP2AS2, NCCRP1, NCMAP, NDUFA7, NDUFC1, NES, NHERF1, NIBAN1, NIPAL4, NMT2, NOL12, NOP58, NRSN2, NSA2, NT5C3A, NUGGC, NUP37, NVL, OCEL1, OSTM1, OXA1L, PABIR2, PAMR1, PAQR8, PCDH9, PCDHGB1, PDE4C, PDHX, PDZK1IP1, PDZRN3, PELI3, PEPD, PER2, PEX11A, PEX39, PGAP6, PGRMC2, PHACTR4, PHETA2, PHLDA2, PHYHIP, PLCL1, PLCXD2, PLEKHG3, PLGLB1, PM20D2, PMPCB, PNMA8A, POLR1G, POT1, PPA2, PPP1R3F, PRDM16, PRELID3A, PRF1, PRKCI, PRKD2, PRKG1, PRODH, PRRC2A, PSCA, PSMB1, PSMD12, PTBP3, PTK7, PTPN6, PYY, R3HDM2, RAB2B, RAB40C, RABL2B, RAD18, RADIL, RAP1B, RAPGEF6, RBM5, REG1A, RFC3, RFTN2, RGP1, RIN1, RNF125, RNF167, RNF26, RNPS1, RO60, ROMO1, RPRD1B, RRAGA, RSAD2, RUVBL1, SARAF, SARS1, SCAMP5, SDC2, SDC4, SEMA3D, SETD7, SHANK3, SIDT1, SIGLEC11, SIPA1L2, SIRAL2, SLC27A2, SLC27A4, SLC2A11, SLC35B4, SLC39A14, SLC39A2, SLC4A1AP, SLC61A1, SLC6A16, SLC6A8, SLC9A4, SMARCA4, SMIM3, SNX17, SOBP, SOX30, SPATA24, SPG7, SPIN2B, SPON2, SPP1, SPTB, SRPK1, ST14, SUMF2, SYAP1, SYT17, TAF3, TAS2R14, TBC1D23, TBL3, TCAIM, TCEAL8, TDO2, TDRD3, TGIF1, THOC5, THSD7A, TMEM14B, TMEM245, TMEM258, TMEM71, TMEM98, TNFRSF8, TNFSF18, TNFSF9, TOGARAM1, TOLLIP, TOMM7, TRDMT1, TREX1, TRIM29, TRMT2A, TRPC7, TSEN15, TSLP, TSNAXIP1, TSPAN18, TTC17, TVP23B, TXNIP, TYRO3, UBE2I, UBP1, UFSP2, UNC5CL, USP28, USP48, VANGL1, VCPKMT, VDR, VPS16, VTI1A, WDR59, WDR6, WNT5B, WWTR1, XRRA1, ZBTB8A, ZC3H7A, ZDHHC14, ZDHHC16, ZFP37, ZNF296, ZNF322, ZNF334, ZNF367, ZNF597, ZNF641, ZNF667, ZNF687, ZNF765, ZNF789, ZNF836, ZNF839, ZNG1A, ZRANB2, ZW10
Column: jciinsight-9-168988-s061.xlsx-Sheet1-Gene

Genes (451): ABCA9, ABCD3, ABCF2-H2BK1, ABHD16B, ACAP2, ACE, ACTL10, ACTR10, AEBP2, ALDH16A1, ALG5, ALKBH7, ALPK3, ANGPTL2, ANGPTL4, ANKMY1, ANKRD26, ANKRD36C, ANKRD39, ANXA5, AP4S1, APLNR, APOB, APOBEC4, APOM, ARHGAP15, ARHGAP31, ARHGAP9, ARHGDIG, ARHGEF9, ARL6IP5, ARSD, ASB8, ASF1B, ATN1, ATP13A4, ATP5F1C, ATP5PB, ATP6AP2, ATP6V0D2, AVPI1, AZIN2, BMP1, BMP8B, BPGM, BPNT2, BTF3, BUD31, C16orf95, C1QTNF3, C1orf198, C21orf91, C6, C6orf120, C7, CACHD1, CANT1, CBR3, CBX6, CCL14, CCN3, CD24, CD8B, CD8B2, CDC42, CDK18, CDV3, CEMP1, CEP350, CERS4, CFI, CHL1, CHMP1B, CHTF18, CIROZ, CKMT1A, CLEC14A, CLIP3, CMTM7, CNTN1, COL4A4, COPB1, COPG2, COPS6, COQ9, CRLF1, CSTF3, CTBP2, CTSL, CTU2, CYYR1, DAP3, DCLRE1C, DCUN1D5, DDX28, DHCR24, DHRS3, DHRS7B, DHX33, DIS3, DNAJB6, DNAJC18, DNMT1, DRAM2, DRC10, DUOX2, EDARADD, EDNRB, EFS, EHBP1L1, EIF2S2, ELK3, ENO3, EPC2, ERG, ESRP2, EVC, FAM221A, FASTKD1, FAXC, FBLN7, FBXO44, FBXO9, FCGRT, FCHO1, FECH, FGF1, FHDC1, FILIP1, FIRRM, FITM1, FNIP2, FRAT2, FSCN2, FYN, GAB3, GADD45G, GALM, GALNT15, GDPD1, GFOD1, GGNBP2, GIMAP7, GLP2R, GMCL1, GMEB2, GMNN, GMPS, GOPC, GPALPP1, GPR52, GPRC5A, GRHL1, GTPBP6, GXYLT1, GXYLT2, H2AC7, H2BC12, HCFC1, HEATR3, HERC3, HMOX1, HOMEZ, HOXD11, HSD17B12, HSD17B4, HSPB2, HTR7, IDNK, IFIT1, IFT172, IGFBP3, IGSF6, IL36R, INHBA, INTS10, IRAK1, ITGA4, KAT2A, KCNMB3, KCNRG, KCNS1, KCP, KCTD5, KIAA1549L, KLLN, KLRC1, KNTC1, KRT23, KYAT1, LAMA5, LARGE1, LAT2, LCP2, LDHD, LENG9, LIPG, LMBR1L, LMX1A, LRP1B, LRP5, LRRC26, LRRC37A3, LRRC45, LRRC8D, LRRFIP1, LY9, MAB21L3, MAOA, MAP2, MAP2K7, MAPK1, MAPK10, MAST3, MCPH1, MED7, MEGF8, METTL14, METTL2B, MGAM2, MGAT4B, MIGA2, MKNK2, MOAP1, MOB1A, MOXD1, MRPL3, MRPL35, MRPS14, MT-CO2, MTA3, MTCL2, MTRR, MXRA7, MYH7B, MYO18A, NBAS, NCKIPSD, NDUFA3, NEDD1, NEDD4L, NHSL2, NINJ1, NIPAL1, NOC2L, NOMO1, NOS1AP, NOTCH4, NOX1, NOXO1, NSF, NTNG1, NUP93, OBI1, OCA2, OGFR, OSTC, P4HA3, PABIR3, PANK1, PCDHB13, PCGF5, PDHB, PDK3, PDXDC1, PEDS1, PEX10, PFN2, PHAX, PHYHIPL, PIK3R2, PIP4K2A, PIP4P1, PKD2, PKD2L1, PKHD1L1, PKN3, PLD4, PMF1, PML, POLD4, PPFIBP1, PPIA, PPM1A, PPP1R11, PPP1R14D, PPP2R5A, PPP2R5D, PRDM2, PRDX5, PRIMA1, PRKRA, PRKX, PROCA1, PRR14L, PSAP, PTGER2, PUS3, PYGM, RAB40B, RAB43, RASA4, RASA4B, RASSF6, RBM19, RBM4B, RCOR1, RDH11, RDH5, RELT, REPS2, RERE, RHBDL1, RIPK3, RNF103, ROR2, RP2, RPS19BP1, RPS23, RPS4Y1, SAMD9L, SANBR, SAP30L, SASS6, SCARF2, SCOC, SEC22B, SEMA6A, SENP2, SERPINA5, SEZ6, SF3B4, SGK2, SGPP2, SHARPIN, SHROOM3, SIPA1L1, SLC25A17, SLC25A21, SLC38A1, SLC45A4, SLC50A1, SLC9B2, SMIM22, SMIM26, SMIM31, SMIM8, SMYD2, SMYD5, SNAP47, SNRNP25, SNRPE, SNX25, SOX17, SPDYE9, SPECC1, SPIN1, SPIN2A, SPINK2, SPRY4, SRI, SRRM3, SRSF7, SSBP3, STAG2, STARD10, STARD4, STK24, STK35, SUCLG1, SUCO, SULT1A2, SUPT7L, SV2B, TACC2, TAF4B, TAS2R19, TASP1, TBC1D16, TCF23, TCF25, TCTA, TDRD7, TENM1, TENT5B, TFAP2A, TFDP1, TFPI, THG1L, TIMMDC1, TIMP2, TIRAP, TLN2, TLR3, TM6SF2, TMED7-TICAM2, TMEM156, TMEM161A, TMEM184B, TMEM234, TNFAIP6, TNFRSF6B, TNFSF15, TRAPPC1, TREM2, TRIM46, TRMT5, TRUB2, TSC22D4, TTC28, TTI1, TUBGCP4, TVP23C-CDRT4, TXNDC12, TXNL4A, TYROBP, TYRP1, UBIAD1, UNK, URB1, USP18, USP27X, UVRAG, VAMP5, VAT1L, VIM, VOPP1, VPS26B, WDR49, WDR73, WDR75, WNK2, WNT11, XCL2, YIF1B, ZBTB45, ZFP62, ZFTRAF1, ZGLP1, ZNF10, ZNF267, ZNF398, ZNF543, ZNF675, ZNF793, ZNF84, ZNF852, ZNF862, ZNG1B, ZSCAN18, ZSCAN31
Column: jciinsight-9-168988-s061.xlsx-Sheet1-Gene_1

Genes (450): ABHD4, ABL2, ACTB, ACTR1A, ADAMTS15, ADAMTSL2, ADAR, ADM, AGBL1, AHSA1, AK4, ALYREF, AMFR, ANK1, AP3S2, AP4B1, APCDD1, APOL2, ARHGAP25, ASB1, ATAT1, ATP1A1, ATP2A2, ATP5MC2, ATP5PO, ATXN10, B3GALT6, B4GALT3, BCHE, BEX4, BIRC5, BMERB1, BORCS5, BRIX1, BTD, C11orf24, C1QA, C2orf76, C5orf58, C8orf44-SGK3, CA2, CACNA2D2, CALN1, CAPN12, CAPN9, CATSPERE, CBLN2, CC2D2B, CCM2, CCN5, CCNB1, CCNH, CCT2, CCT5, CD276, CD2BP2, CD33, CDC27, CDK11B, CDK2AP1, CDKN2B, CDYL, CEBPZOS, CENPA, CEP126, CHDH, CHST10, CIMIP2A, CLCN2, CLDN7, CLEC1A, CLEC4E, CLEC9A, CLN6, CLU, CNGA1, CNTNAP3B, COL12A1, COL6A1, COMMD1, COMMD8, COPS7A, CPEB4, CRADD, CRELD2, CSF1, CSNK1E, CUTC, CXCL16, CXCL9, DBF4, DDAH1, DDX5, DGAT2, DIAPH2, DMTF1, DNAH10, DNAH3, DNAJB11, DNAJC7, DNAL4, DRC8, DSEL, DUSP11, E2F5, ECH1, EDC4, EIF2A, ELK1, EMILIN2, EML1, EPS15L1, ERAP2, ERP27, ERRFI1, EXD3, EXO5, FABP3, FABP5, FAM124B, FAM13C, FAM163B, FAM216B, FAM81A, FBXO48, FERMT2, FIGNL1, FLRT2, FMNL1, FOXA2, FOXF1, FOXO3B, FUT4, GATA3, GCAT, GCDH, GDNF, GINS4, GLIPR1, GNAQ, GNB5, GNL1, GOLGA4, GORASP2, GPLD1, GPR137B, GPR15, GPR82, GPRIN3, GRB2, GRIK3, GRIK5, GSDMA, GTF2B, GUCY1A2, HASPIN, HCN3, HLA-DOA, HLF, HNRNPR, HORMAD1, HOXB7, HOXD1, HRH1, HSD11B2, HSPA12B, HSPA4, HTRA2, ICAM3, IFFO2, IFT25, IGF2, IGSF22, IL24, IP6K2, ISCA2, ISY1-RAB43, ITPRIPL2, IVNS1ABP, JSRP1, KATNIP, KAZALD1, KCNE2, KCTD13, KCTD20, KIF24, KIRREL1, KLF7, KLHL12, KRABD2, KRT10, KRT12, L1CAM, LAMP1, LDLR, LENG8, LGR6, LOC112694756, LPCAT2, LRRC18, LYRM2, MAB21L2, MACROD2, MAPKAPK5, MBD3, MBLAC1, MDFI, MEAK7, MED17, MED18, MED22, METTL4, METTL6, MINK1, MISP, MLLT11, MMP9, MOCS3, MOK, MPV17L2, MRPL28, MRS2, MSL1, MT-ND2, MTA1, MTERF4, MTG2, MTHFD2L, MTNR1A, MUC16, MXD1, MYEOV, NAALADL1, NABP2, NCALD, NCBP1, NCOR2, NDUFAF1, NDUFS8, NEIL1, NEIL3, NET1, NFE2L2, NHP2, NOD1, NOPCHAP1, NOVA2, NPY4R2, NR4A3, NRIP1, NSL1, NT5M, NTAQ1, NTHL1, NUB1, NUDT2, OGDH, OMD, OR4F17, ORMDL3, OSCP1, P2RY10, PAFAH1B3, PAGR1, PARL, PATL1, PBX3, PCDHB3, PCDHGA8, PCMT1, PCSK1N, PDCD1, PDCD2L, PDSS2, PEA15, PELO, PER3, PEX3, PGAP3, PHB2, PHETA1, PKD1, PKIB, PKNOX1, PLAUR, PLD3, PLEKHA6, PLGLB2, PLOD3, PLSCR3, PMM2, POFUT3, POGK, POLQ, PPAN-P2RY11, PPFIBP2, PPP1R3D, PRKCZ, PRPS2, PRSS16, PSMB3, PUS7L, QRSL1, RAB20, RAMAC, RASSF10, RBL2, RBPMS, RECQL4, REM1, REST, REV1, RGS6, RNF138, RPS6, RPS6KA5, RPS6KB1, RRAGD, RSRC2, RXYLT1, SAMHD1, SAMSN1, SCFD1, SCN2B, SCN7A, SCRN2, SCUBE3, SDCCAG8, SEC14L1, SEC22C, SEPTIN7, SERPINB1, SETD6, SF3A1, SH2D7, SH3PXD2B, SHF, SHISA9, SHOC1, SHROOM2, SKIC3, SLC25A24, SLC41A3, SLC45A2, SLIRP, SMARCAL1, SMC2, SMCR8, SMIM20, SNAI3, SNCA, SNX11, SPIB, SPICE1, SPRYD7, SRGN, SSBP2, SSR1, SSR4, ST6GALNAC2, STAB1, STEAP4, STMND1, SUCLA2, SVIL, SYNJ2BP-COX16, SYS1, TAS2R20, TBC1D13, TBC1D3I, TDRD1, TDRD9, TEX22, TGS1, TLCD4, TLR1, TM9SF2, TMED1, TMED7, TMEM182, TMEM184A, TMEM229B, TMEM232, TMEM237, TMEM37, TMEM45B, TMEM52, TMEM63C, TMEM86B, TMX2, TNFSF11, TOP3A, TRAF3, TRAF3IP2, TRAPPC12, TRAPPC8, TRAT1, TRHDE, TRPV3, TSHZ3, TSPAN1, TTC9C, TXN2, TXNL1, UBA52, UBA7, UBALD2, UBE2B, UBE2D2, UBE2S, UCN3, UGT1A7, UHRF1, ULBP3, UNC80, UPF2, USP1, USP45, USP46, USP50, VWA5A, VWDE, WDCP, WDFY3, WDR20, WDR74, WDR82, WDTC1, XCR1, XKR8, YKT6, ZBED6, ZBTB49, ZC3H12C, ZNF132, ZNF195, ZNF233, ZNF239, ZNF24, ZNF277, ZNF366, ZNF473, ZNF573, ZNF628, ZNF629, ZNF714, ZNF766, ZNF77, ZNF772, ZZEF1
Column: jciinsight-9-168988-s061.xlsx-Sheet1-Gene_2

Paper: PMC10967393 (part 1 of 5)
